Source: Rummagene, which extracts columns of genes from supplementary tables. Genes are given as human symbols even where the study used another organism, and not in the table's order.

Genes (6): OSBP2, UGT1A10, UGT1A7, UGT1A8, UGT2B4, UGT2B7
Column: RA-008-C8RA08466A.nxml--Protein_source
Caption: 2.62 nmol min−1 mg−1 for 8S, Table 2; 1.27 nmol min−1 mg−1 for 10S, **Table 3**  Kinetic parameters of [10]-shogaol glucuronidation by pooled HLM, HIM and expressed UGT enzymes (mean ± SD)aHLMHIMUGT1A7UGT1A8UGT1A10UGT2B4UGT2B7

Paper: PMC9091938
